Source: Rummagene, which extracts columns of genes from supplementary tables. Genes are given as human symbols even where the study used another organism, and not in the table's order.

Genes (232): GDPD5, GREM1, PECAM1, LMBRD1, DDHD1, AIFM3, MX1, MET, TPRA1, IRF3, PCBP2, KCNH2, PALM2AKAP2, GATC, EIPR1, MED4, ACMSD, EIF1B, MMP13, MLKL, HGFAC, POLR3A, NINL, AQP3, EPCAM, S100A6, SPRY3, PPM1E, STIM1, NNMT, LAMA1, GDPD2, PPM1G, LAMA4, NTRK1, BAZ2A, CERS2, C1QL2, OPCML, COMT, SULT1C2, KIF2A, KANK4, ROBO2, ABCC8, TGM5, NACC1, TTYH2, RBP1, ISOC1, PON2, NCEH1, XRCC6, SPTBN1, RAB35, RBPMS, UXS1, FAT3, PRELID3B, DUS4L, DPP6, PARD3, CYB5A, DDB1, PPIP5K2, BASP1, QPCT, LAMP1, GCNT7, ROCK1, CEBPD, ICOSLG, PTPRS, PABPN1, TEX2, CDC42BPB, SMAD6, MUC2, RIMS2, CUL4B, PPP1R12A, MTDH, SLC71A1, ITPR2, BICD1, BBS10, WWTR1, PHEX, MFAP4, RBM47, LECT2, PACS2, MYOF, FAT1, NDRG1, TMIE, PDGFA, HES5, VAPB, RIGI, UGDH, HDAC5, CDIP1, RBP2, TIMP3, PLIN3, GPSM1, ABI1, CALCA, UBR4, CCNY, UCHL1, SDK1, ADH5, STAC, PTPRF, TNS2, ASIC2, ULK4, CASD1, PUSL1, CNOT1, ACSL4, UPK3B, NEK2, NBL1, PRRG4, RAB14, CGAS, GRN, WEE2, GOLM2, MACF1, STK36, PPP4R3A, DDR1, AP1G1, TGFB2, JAM3, MSTN, STAT2, SIM2, WWC2, MAST2, RIDA, KCNN3, GET4, DDX17, CSPG4, RRM1, MLLT1, ITPK1, COX10, CLMP, DAG1, TFRC, OS9, PRSS2, RIC8A, APH1A, MMP17, ITM2B, HID1, TMCO4, FLNC, LRP12, BACE2, GRID2, CLIC5, ITSN2, LRRN3, HERC2, SPHK2, DMBT1, SNX17, HHATL, NGLY1, CTBP1, SLC43A2, RGL1, GRIK2, LASP1, PPM1A, PACS1, CADM1, FBXO11, SMOX, PDCD4, PARVA, ADGB, U2AF2, RAB3C, AHI1, CD9, HSPB7, SULF1, LAMC1, TMTC1, BNIP3, CAND1, RUSC2, NLK, ZNF28, SLC33A2, AGO4, EPOR, SPOCK3, NDNF, SUFU, ENC1, VWDE, LARP1, MCAM, NFKBIA, KLF15, GANC, APOC1, CDSN, BST1, TMEM9, TACC1, MANBA, HLF, SCRIB, WWP1, CEPT1, DOCK9, DHDH, STAT3, TKTL2, PDE1A, SEC62
Column: srep09836-s9.xls-Differential_gene_expression-Gene_Symbol
Caption: Supplementary InformationSupplementary Information

Paper: PMC5386212
